Paper: PMC3665581
Gene lists read by software from the paper's tables and supplementary files (Rummagene). Names were converted to human gene symbols, whatever the organism studied; row order is not kept.

Column: 1471-2164-14-S3-S7-S1.xlsx-COSMIC-Gene
Caption: genes found in at least two tumor samples as likely driver mutations (Additional file **1**)  Additional file 1Datasets used for assessments  Click here for file
Genes (453): WNK3, BAP1, TSN, MED14, SUV39H2, JAG2, SUSD3, DGKG, VHL, TEK, CSMD1, ARHGAP11A, TAF1L, HAUS3, PDGFRA, ERN1, TIAM1, MAG, IRAK3, CDH1, SMG5, NLRP1, EPHA8, RPS6KA2, KDM3A, MSH6, PRPS1, FYN, PPP1R3A, TESK1, SLC44A1, ARL4C, ALK, KIF6, PTPRH, GPC3, CD274, JAK2, PI4KA, TGFBI, BCORL1, ZRSR2, TP63, IRAK1, SMARCAL1, MAGEC2, HERC1, CDC27, FBXO28, TLN2, KDM6A, CDC25A, PSMD6, CNGA2, PPM1E, NOTCH1, OCRL, NRAS, GUCY2F, ATM, PTPRO, SURF1, FGD1, FOXG1, PLEKHG2, TET2, RBBP7, TTN, TOP1, SYNE1, UGT3A2, SNX25, SMARCA4, ENPP2, CARD6, KCNJ12, DDX18, ZNF831, IFRD2, HTR3C, PTPRC, CFL2, EDIL3, MAPK6, PAK5, PML, MDH1, FOXL2, ADAM10, PTPRT, PTEN, RUNX1, CEBPA, MEN1, NLGN1, CCNB3, IL7R, ZNF286A, CTNNA2, TADA2A, SHC3, ARHGEF38, ADAM29, RGL2, USP28, TBX5, ARID1A, WT1, RB1, GATA2, VCAN, ATR, CDKN2A, PIP5KL1, PCDHB13, OR1J2, ASB11, CREG2, CYP4A11, PAX5, ADH6, APC, CENPE, PGAP1, FAM107B, SMO, BMX, NEK9, SV2A, HLA-E, RIF1, ADAMTS10, ATRX, APOB, ARHGAP6, SNX4, USH2A, PIK3C3, TNPO1, CHRNA9, FASTK, PRKAA2, ERCC6, B2M, KIT, XIAP, PDHX, TESK2, KCNA5, MADD, RNASEH2A, PTPN11, RASGRF2, SERPINE2, DPEP3, GRIN2A, AURKA, AKT1, FARP1, NOTCH4, KHDRBS2, ADCY2, PCDHB8, CACNA1F, STAT1, HNF1A, RASL10B, TGFBR2, IDH1, DDX11, BRCA1, OR5L1, EPHB1, PRP4K, CARD11, ADAMTS1, HNF4A, NUP98, NF2, JAK3, MINPP1, ZNF217, PTCH1, N4BP2, GRIN2B, TAS2R60, DDX3X, RHPN2, TBC1D2B, RPTOR, AMER1, AKAP6, PCGF6, NLRP8, NOS1, YWHAB, DYNLT2B, PRNP, MMP3, PIKFYVE, GALNT5, GNAQ, FGFR2, PSME4, MPL, UXS1, PTPRJ, GLI1, TRAF2, FUS, GNA11, BCL11A, HRAS, UBE2O, NFYC, DCC, GRM3, PTCH2, SOCS1, STK11, MAGI1, MAP3K8, UGDH, FGFR4, PIP4K2C, ERBB2, EGFR, ETV5, PRKCA, DCAF12L1, NHS, LRP6, NPAS2, PPP2R1A, PKN1, BIN1, SLC30A5, BABAM2, TP53, WNT11, FGFR3, BRAF, PLCB2, PIK3R1, PIGS, RPS6KA6, FOXI1, CDKL5, NCOA6, CBL, CRLF2, EGFL6, POLH, DGKB, GNAS, RFC4, ARAP3, PLCB1, GNB4, PTK2, VAV1, FBXW7, POLA1, NUP133, GRID2, HERC2, HCRTR2, CHGB, SLC24A4, ADGRB3, WHR1, RPS6KC1, DNMT3A, CHEK2, ZNF423, CDK17, DAPK3, RAC2, PALB2, DHX32, MED12, EPHB4, TDRD5, ARHGAP29, ALPK3, CALCR, RNF216, MYH8, TNFAIP3, SPDEF, BRCC3, STAT4, ARHGEF4, EZH2, FBXO8, STARD8, COL15A1, PIK3R5, EIF4G1, MRE11, WNK1, F9, REST, DNAH5, OR2AG2, ASXL1, ADAM7, SERPINA6, PLCG1, MAP2K4, PREX1, JAK1, MAGEE1, ZBTB21, GNA15, CUL4A, PLCE1, PPFIA2, SBNO1, MUC17, PIK3CA, ZNF431, MMP27, VCPIP1, FKBP9, FLT1, KRAS, ANAPC5, TOX, MORC1, NXF3, PDK3, SZT2, NTRK3, LMTK2, ZNF708, SMAD4, EDA2R, PKD1, MET, XRCC4, NR0B1, SLC17A5, EPHB2, ERBB4, TAF1, TRIO, PRKDC, SF3B1, CREBBP, GSTM5, PLA2G4A, PSD, TNFRSF8, PNMA3, HECW1, ADAMTS13, CSF1R, PRAMEF2, MLH1, SPEN, GTF3C3, PCCA, PAXIP1, GATA1, TNFRSF13B, SH2D3A, AKAP13, MCF2, NPM1, AKAP3, NF1, AGFG1, EPHB6, RARG, IKBKE, AURKC, IDH2, UBR4, NFE2L2, MTOR, TRIM33, PREX2, WBP4, EIF4A2, CIC, DHDDS, IL1RAPL2, KPNA5, BTG2, MMP15, NLRP14, ARFGEF2, NME9, ADAMTS18, UVRAG, DESI2, GNAZ, RGL1, TMEM132B, MYO3A, DUSP21, BCAR1, EP300, CDC73, RXFP1, HSPA14, WWTR1, MAOA, GSDMB, RET, CLSPN, PKLR, FOLR2, NUMA1, PIP4K2A, ADAM18, PTPRN2, SMARCAD1, RUNX1T1, HNRNPK, NCOA3, RICTOR, TSHR, ADAMTS19, STK33, ADAM12, OPTN, MYD88, MAS1L, MMP11, NALCN, PTPN23, CSNK1D, RNF113A, CTNNB1, TRRAP, OR8B8, SMARCB1, PLOD2, PPP1R12A, PIK3CG, SIRT6, SPI1, EIF2AK2, CTNND1, DGKE, TACC2, MAK, TAOK3, CHRM3, FOXN3, PRKD1

Column: 1471-2164-14-S3-S7-S1.xlsx-COSMIC-Ensembl
Caption: genes found in at least two tumor samples as likely driver mutations (Additional file **1**)  Additional file 1Datasets used for assessments  Click here for file
Genes (435): PML, ASXL1, AGFG1, TNPO1, FBXO28, PIP5KL1, GNB4, CCNB3, FAM107B, CARD6, SUV39H2, UGDH, AKAP3, CHEK2, JAK2, GTF3C3, RHPN2, GLI1, REST, UGT3A2, FARP1, PTPRT, FLT1, RNF113A, NPM1, XIAP, ADAMTS18, HNF4A, CUL4A, AKAP13, MLH1, BRAF, SPEN, TEK, NR0B1, RPTOR, SYNE1, CARD11, SMAD4, NF1, CSF1R, GNA11, RFC4, NME9, PTEN, HERC1, AURKA, NUP133, TP53, ARHGEF4, CENPE, DGKG, FOXL2, TACC2, DNAH5, ADAM12, CDC27, APOB, BCAR1, ZNF831, PTPN11, GNAS, MET, SIRT6, MEN1, PPFIA2, ZNF431, PLCE1, UBR4, PLOD2, WBP4, BTG2, EGFL6, KCNA5, AKAP6, HNF1A, OR2AG2, RNASEH2A, IRAK3, EIF4A2, SNX25, NHS, COL15A1, HECW1, PIP4K2C, MAG, NFYC, EIF2AK2, KPNA5, JAK1, ATR, ARHGAP11A, SERPINE2, PIGS, PIK3R5, TSHR, NOS1, RUNX1, SLC44A1, RET, GRM3, SV2A, ERBB2, ERN1, NRAS, BRCA1, DGKB, IDH1, EPHB2, PRKD1, STAT4, BCORL1, ATM, PRPS1, SMG5, NCOA3, PRKAA2, LRP6, NEK9, SPDEF, DDX3X, FOXG1, OPTN, NLRP1, PREX2, RASGRF2, CRLF2, VCPIP1, NOTCH4, TLN2, MRE11, WWTR1, PKD1, TNFRSF8, PIK3R1, MYO3A, ADAMTS13, TRIO, PAK5, MAPK6, PLEKHG2, ZNF217, EIF4G1, PPP1R12A, DAPK3, IRAK1, NLRP14, TBX5, TMEM132B, PCGF6, FGFR2, EDA2R, PRP4K, TAOK3, KCNJ12, PTPRO, POLH, FOXN3, MAS1L, TNFRSF13B, EGFR, NTRK3, TESK1, FBXW7, MAP2K4, SMARCAD1, PIP4K2A, IL7R, ALPK3, PCCA, JAG2, ETV5, RPS6KC1, PKLR, MAGEE1, MMP3, RAC2, TOP1, ANAPC5, TBC1D2B, DDX18, BIN1, B2M, MORC1, TAF1, PDHX, FGD1, ZNF423, BMX, HNRNPK, ARHGAP29, OR8B8, VAV1, NXF3, PSMD6, ADAM18, DDX11, RGL1, USP28, EP300, CTNNB1, AURKC, HCRTR2, EZH2, CDK17, WT1, PSME4, SZT2, TTN, PCDHB8, FBXO8, NFE2L2, HRAS, FYN, PPM1E, PAX5, NOTCH1, TOX, ADCY2, ADAMTS1, NCOA6, SLC30A5, ARAP3, STK11, DGKE, GATA2, MUC17, DESI2, PNMA3, PPP2R1A, ASB11, CBL, NPAS2, SMO, PLCB2, MMP11, RBBP7, PTCH2, ERCC6, TRRAP, IDH2, NUP98, MDH1, PTK2, TESK2, PLCG1, PI4KA, STAT1, RICTOR, RARG, XRCC4, CHRNA9, FGFR4, RUNX1T1, CIC, DUSP21, HAUS3, EPHB1, KIF6, MYH8, MSH6, PPP1R3A, POLA1, MCF2, TAF1L, ARL4C, MAGEC2, KHDRBS2, NALCN, WNT11, AMER1, TET2, STARD8, CYP4A11, CNGA2, WNK1, HLA-E, DPEP3, ZBTB21, ARHGAP6, CTNNA2, EDIL3, SHC3, LMTK2, BABAM2, EPHB6, RPS6KA6, CREG2, FUS, HSPA14, FOXI1, CSNK1D, PALB2, ARFGEF2, CTNND1, ADAMTS19, UBE2O, EPHA8, ZNF708, DNMT3A, CDKN2A, MINPP1, ADGRB3, PTCH1, SURF1, MAK, CDH1, PIKFYVE, PRNP, TSN, WNK3, PGAP1, GUCY2F, PTPRC, TNFAIP3, NF2, ADAM10, TAS2R60, MAGI1, YWHAB, PDGFRA, PTPRH, AKT1, ADAMTS10, CDKL5, ZRSR2, CFL2, MPL, ADH6, N4BP2, PLA2G4A, DYNLT2B, FKBP9, UVRAG, ADAM29, MMP15, SPI1, PLCB1, RB1, MAP3K8, MED14, KIT, DHDDS, OCRL, GALNT5, PIK3CA, NLRP8, PTPRJ, PIK3C3, F9, TP63, SLC24A4, CD274, NUMA1, RXFP1, TRAF2, RPS6KA2, SLC17A5, PRKCA, DCAF12L1, SNX4, FASTK, FOLR2, CALCR, DHX32, GRIN2A, CREBBP, ERBB4, GRID2, MADD, GATA1, SF3B1, BCL11A, CHGB, GSDMB, ZNF286A, TGFBR2, TRIM33, IL1RAPL2, NLGN1, MAOA, TIAM1, PSD, HERC2, RNF216, PKN1, MMP27, ENPP2, RIF1, ARID1A, SUSD3, CDC25A, JAK3, PTPN23, ADAM7, PREX1, VHL, KDM3A, GPC3, SOCS1, PDK3, CACNA1F, SMARCAL1, GSTM5, SMARCA4, TDRD5, BAP1, PRAMEF2, MTOR, VCAN, FGFR3, PCDHB13, BRCC3, ALK, PAXIP1, CHRM3, PTPRN2, CLSPN, OR1J2, STK33, GNAQ, DCC, HTR3C, PIK3CG, EPHB4, SH2D3A, SBNO1, SMARCB1, GNAZ, GNA15, APC, SERPINA6, KDM6A, USH2A, CDC73

Column: 1471-2164-14-S3-S7-S1.xlsx-COBR-GeneName
Caption: genes found in at least two tumor samples as likely driver mutations (Additional file **1**)  Additional file 1Datasets used for assessments  Click here for file
Genes (141): HEATR1, ARHGEF33, RSBN1L, GAL3ST2, UBQLN3, ITGAD, EGFR, ZBTB40, BCL6, BNC2, KCNA3, ATF7IP, PRKCZ, FAT4, SULT4A1, FUBP1, SOS2, USP6NL, HAO1, ZBTB32, ZNF789, NUDCD1, ANAPC1, BEX3, FSTL5, HMCN1, CLEC3A, WDFY4, EP400, BRIP1, SPRYD7, MDN1, TOR4A, PLEKHH3, PCDHA4, KRTAP1-3, PTPRN2, BDKRB2, MATCAP2, FHOD3, PER2, PNKD, WDPCP, RAB40C, BTBD7, ANKRD28, KIF27, TFIP11, AKR1C3, EPHB4, FRY, IGDCC3, SCRN2, FERRY3, CYP11A1, ARHGAP35, SUPT20H, ZNF19, PCBP1, CDH8, DICER1, GRIN3A, LARGE2, ZNF470, PLAAT5, TMC7, SETD2, RASGRF2, CFAP90, GRM8, GCM2, PSKH2, PHF2, GDF3, RIOK3, MID1, ADAMTS14, KIF7, PTGS2, SEMA7A, PXDN, ACMSD, APOB, NMUR2, IRAG1, DENND2A, KLHL4, ALDH16A1, AKR1C4, PCMTD1, ASPG, MGST3, RBM22, TCF12, TECR, NME5, OR6P1, OR4N4, SEMA3F, LDLRAD2, GNAS, CACNA1D, CERS3, RBP3, CACNA1A, SMC4, ANGPTL4, MRPL18, PRKCH, XCR1, FAM43B, ASB10, C10orf90, KMT2C, PRDM2, FKBP1C, CFAP69, DSEL, HHIPL2, MINAR1, ADGRV1, MUSK, ERC2, ARHGAP10, ADAMTS12, CSNK1G2, FCAR, MPP3, SLC6A1, HYI, CCDC117, RBMXL2, ZHX3, TNRC18, SLC15A1, KIF21A, HSD17B3, HERC2, OIT3, DPYD, RECQL5

Column: 1471-2164-14-S3-S7-S1.xlsx-COBR-Gene
Caption: genes found in at least two tumor samples as likely driver mutations (Additional file **1**)  Additional file 1Datasets used for assessments  Click here for file
Genes (141): GNAS, ZHX3, SOS2, IGDCC3, SCRN2, ASB10, GDF3, FSTL5, MATCAP2, USP6NL, MGST3, ZNF19, HMCN1, DENND2A, BCL6, OR6P1, DPYD, CCDC117, PRKCH, EGFR, KCNA3, ACMSD, PRDM2, OIT3, MID1, SEMA7A, EP400, SMC4, MDN1, ATF7IP, GRIN3A, KMT2C, RAB40C, TMC7, TOR4A, KRTAP1-3, CFAP69, GRM8, SUPT20H, CACNA1D, ARHGAP10, PCMTD1, CACNA1A, RSBN1L, RIOK3, NME5, APOB, ERC2, ZNF470, ADAMTS12, CYP11A1, ADAMTS14, BRIP1, PXDN, HHIPL2, C10orf90, WDPCP, PTPRN2, PHF2, EPHB4, TFIP11, NUDCD1, MUSK, PER2, DICER1, CDH8, GAL3ST2, ANAPC1, ITGAD, PLEKHH3, RECQL5, TNRC18, ADGRV1, SEPTIN14, HERC2, FERRY3, PRKCZ, DSEL, SLC6A1, TCF12, SEMA3F, CERS3, PSKH2, KIF21A, ARHGEF33, CSNK1G2, IRAG1, SLC15A1, MINAR1, BTBD7, MPP3, ZNF789, HYI, GCM2, AKR1C3, PNKD, ZBTB40, OR4N4, RBM22, FKBP1C, PCBP1, PTGS2, FAT4, LARGE2, BNC2, HAO1, PCDHA4, FCAR, FHOD3, HSD17B3, ALDH16A1, BEX3, SETD2, FAM43B, ASPG, AKR1C4, NMUR2, KLHL4, RASGRF2, XCR1, SULT4A1, ARHGAP35, BDKRB2, UBQLN3, RBMXL2, KIF7, LDLRAD2, TECR, KIF27, MRPL18, HEATR1, ZBTB32, ANGPTL4, WDFY4, PLAAT5, FUBP1, ANKRD28, CLEC3A, FRY, CFAP90, SPRYD7
